Paper: PMC7371605
Source: Rummagene, which extracts columns of genes from supplementary tables. Genes are given as human symbols even where the study used another organism, and not in the table's order.

Column: ott-13-6937.nxml--Key_Regulators
Caption: target TIGAR have been confirmed preliminarily, which still needs more investigation (Figure 3 and **Table 2**)  Roles of Transcription Factors Modulating Glycolytic Key Regulators in GliomaHKⅡPKM2LDH-AGLUTsPFK1GLUT1ENO1LDH-B
Genes (6): HK2 PFKM PFKFB2 PKM SLC2A3 SLC2A1

Column: ott-13-6937.nxml--Glycolytic_Key_Enzymes_and_GLUTs
Genes (6): PFKM LDHB ENO1 LDHA SLC2A1 PKM
